Paper: PMC12111683
Gene lists read by software from the paper's tables and supplementary files (Rummagene). Names were converted to human gene symbols, whatever the organism studied; row order is not kept.

Column: genes-16-00516.nxml-Table_2-Gene_Affected
Genes (9): ARG1 OCRL SLC7A7 GLA FBP1 BCS1L APRT MMADHC AGXT
